Paper: PMC12830662
Source: Rummagene, which extracts columns of genes from supplementary tables. Genes are given as human symbols even where the study used another organism, and not in the table's order.

Column: 41598_2025_Article_32889.nxml-Table_5-Site_client
Genes (7): C9, C2, C4A, C3, C7, C5, C6
